Gene lists read by software from the paper's tables and supplementary files (Rummagene). Names were converted to human gene symbols, whatever the organism studied; row order is not kept.

Genes (11): IL17A IL15 IL5 IL10 IL7 IL9 IL6 IL2 IL1RN IL4 IL13
Column: bcr-2019-233457.nxml--Cytokine_pg_mL
Caption: Bio-Plex Pro Human Cytokine 27-plex Assay (Bio-Rad Laboratories, Hercules, California, USA). As shown in **table 1**  Profile of the patient’s serum cytokinesIL-1βIL-1raIL-2IL-4IL-5IL-6IL-7IL-8IL-9IL-10IL-12 (p70)IL-13IL-15IL-17

Paper: PMC7244277
